Paper: PMC5928200 (part 3 of 4)
Source: Rummagene, which extracts columns of genes from supplementary tables. Genes are given as human symbols even where the study used another organism, and not in the table's order.

Column: Data_Sheet_3.XLSX-brown-Unnamed_0
Caption: check the blastocyst-type-specific co-expression networks (modules) and summarized in Figure S5 and Supplementary File **3**  Click here for additional data file
Genes (971): AKAP10, OR10AD1, STMN4, GATM, FBP2, RAB3IP, CITED1, PLEKHA8, TCEAL8, CNN1, PQBP1, UBN1, TEX14, FHOD1, SKP1, PGK1, PPP1CC, PHLDA2, ZCCHC24, BRD1, LBH, TNP1, TMEM126B, CDH15, CYBRD1, E2F4, CCDC28A, PTK2B, ACHE, RTL5, NETO2, BRD9, ABCF1, HSPA1A, ARHGAP29, EPHX1, ITGB5, RASA4B, ENPP1, ZFYVE19, TSR2, TMEM158, SLC28A2, PUDP, AS3MT, MRPL45, ARHGDIB, TNNC1, CRYAB, KNG1, SHANK2, TMEM59L, HTATIP2, MYH1, MND1, LMAN2L, GABRR2, FASTKD1, KRT17, NPM1, GLO1, AEBP1, BICDL2, TEAD2, SP7, RTCA, RIPPLY3, POU5F1, RING1, UROC1, GALE, ZDHHC4, SPTBN1, MRPL30, SLAMF6, PHLDB3, VRTN, TWF2, SP6, ELAVL3, ARMCX6, ATP1A3, TAPBPL, PPP2R5A, CADM3, SLA2, AHI1, CD320, CBLN1, ZNF75D, PSMA8, MEIS3, PSMG2, ANKRD50, POLR2B, EXOC3, FXYD5, USP54, TGM2, NKPD1, BLOC1S4, SLC4A8, CCNQ, UPK1A, PALD1, ABCB11, POGLUT1, NEIL2, NUMBL, GJA4, PRRG3, NPAS3, HEPH, AWAT2, RIPK3, CCR1, SCAF1, CORO2B, SYP, U2AF1L4, INHBB, FDX1, SPIN2B, HSPA2, FBXO36, SNAPC2, WDTC1, PRDM8, MUS81, ING5, HYLS1, PKNOX1, DCN, GPX6, ZNF668, SOD3, FOXR2, MAP2K2, CRISPLD1, PPP6C, FSTL4, AP5Z1, PPM1G, NOP9, L1CAM, SNX15, ENPP6, SRSF9, ZC3H7A, SYNGR1, KCNA1, QKI, PHACTR3, SNRNP25, PPP1R3E, NKAIN3, IFITM5, LONRF3, ARC, BTNL2, RCAN2, GSC, TRIM15, LMX1A, ZNF622, GGT7, GFPT2, HNRNPH3, INTS6L, MTCH1, ZC3HC1, CCDC117, PPM1J, MAP1LC3A, CBLN2, MYADM, FCGR1A, PTPRN, COMMD5, MAGEB16, CRYM, MRPL53, SUMO1, ZCCHC18, SFRP5, ELOB, MPL, KRT76, ISCA1, CASP8, PPP1R3D, PAF1, DDX39A, MORC4, RASL11B, TSPAN5, DIABLO, TIMM23, MAPK6, CCNG1, BPGM, LMO4, FOXO4, TOM1L1, CNNM4, NRXN2, HRH2, CNR1, CCDC73, ARF4, GFUS, COL1A1, SCN1A, PLBD1, CYBA, CHRNA7, EOMES, ZNF410, AIDA, EPB41L3, ZMAT1, SNW1, ZFAND1, C1QL2, ZXDB, NOP14, FAM50A, MBNL3, ARGLU1, BCL2, CCBE1, SLC9A7, LCN2, IGFBP6, TBATA, FAM107A, CD164L2, OBSL1, RNF40, PCED1A, PRRG1, EMP1, PIK3CB, HSPB8, LAMP5, BEX2, TDRD6, FIGLA, PRKAR1A, DNAJC3, LCK, CREB3L1, ALPK3, BEND2, CLEC12A, IDI1, MKNK2, ARHGAP36, EFCAB5, RARS2, TM4SF1, RPL36, TMED8, CACNG4, B3GALT5, RARA, TMC2, PLEKHG6, PRDM4, ICAM3, MAPK10, LDHB, CDK10, LAMA2, SCN4A, SLC6A17, SCRIB, MEA1, ARSJ, CLCNKA, NFATC4, PI16, STOML3, AFAP1, ALYREF, TENM3, SCML2, CPT1C, SURF1, CHST10, CDH6, SFPQ, SIPA1L2, SERPINA1, NANP, GRIN1, FOXJ1, RBX1, GRAP, HSPE1, HDAC5, DLG4, KBTBD8, IGFLR1, CLDN9, NUDT14, PSME3IP1, TAS1R2, CUX2, RPL36A, SPATS2, PRPS2, HR, RPS4Y1, PNPLA5, RPS12, ALDH1A2, PARVG, DUOX1, NR5A2, ADGRG5, PRPS1, IL10RA, RFC3, UNC13A, SIRPA, ZNF81, DCUN1D1, CST6, NUAK1, ADGRG2, TLK2, RECQL5, CLSTN3, THY1, RAB3D, SLC22A1, SERTAD1, MLKL, ACTA1, GMFG, CETN1, CTSD, SLC35A2, NLRP7, ZCCHC12, CADPS, FOXN1, NSUN2, METTL5, CRISPLD2, SORBS3, GPRIN2, COL5A1, TTLL3, KIAA0753, HYI, DENND5A, ELOC, RIC8A, CDK9, LSM6, ZNF804A, SLAMF1, ZNF672, MICALL1, ZNF275, FLOT1, ELOVL2, MT2A, AGER, GPR137, VAMP8, SH3BP5L, RAC2, WIF1, TMF1, MRPL12, TTK, GNL3L, DDX39B, CPXM1, SRRD, RNASET2, TUBA1B, TXNIP, NEK7, MSRB3, WWC2, ACOT7, TMEM185A, PKN3, KLK4, GLCCI1, SPOCD1, STAC2, DHPS, RASGRF2, GPR50, TSHB, NTHL1, GSTM3, OSBPL6, GDE1, HAS1, C2CD4C, SLC16A10, CEP126, FHL1, SNRNP70, SEMA5B, ADGRF3, AKAP8L, KYNU, AMZ2, TRAPPC2L, ALOXE3, OVCH1, PCDH7, HCFC2, CCDC12, SNRPE, CYB5R1, USB1, ATXN7L3B, SIK1, DNAJB6, KRT2, MMP25, PRPF19, PTPN3, CTRB1, BEX5, APEH, ZNF830, GOLT1A, ZDHHC11B, DTX4, SAMD9, APOOL, PJA1, OCIAD2, NOAZFP, ME3, TSKS, CYTH4, FRMPD3, ITGB2, GPR63, IRF7, RASGRP2, CT55, COL6A3, MYF6, OR13C3, DAZL, MRPL42, HNRNPAB, TP53I11, HENMT1, PIP, SLC38A10, VPS54, TTC38, USP28, GLT8D2, GPR153, BET1L, POU3F1, CDHR1, ZNF185, MED11, GALNT15, FAT4, CPT2, ZNF711, SRSF11, SULT1B1, ACKR1, ANPEP, EEPD1, KCNAB2, GAS6, KIF21B, HSPA12A, COMP, RTL1, SORD, ANP32B, ATP8B2, RASGEF1B, LONRF1, KIAA0408, ELK4, TPM2, ATP6V0E1, HEXIM1, GLIS3, LHB, MFAP4, DDX25, ACAD11, CRY2, NSUN5, ARNT2, SV2B, LRSAM1, PDZD4, GLRX2, C1RL, MYBPC3, FLRT2, MLLT11, CD37, CD302, CRABP1, ART3, FBXW2, ZNF677, SELENOV, IQCH, DLGAP1, PTMA, BFSP1, DERL3, RAMP2, KCNF1, CT47B1, TNNC2, DRC4, CDC34, ADCY5, AHCY, HNRNPH2, C6, MX2, HAMP, PLXNA2, MCAM, FMR1NB, PABPC1L2A, CKM, CDYL2, TRIM44, MON1A, PHPT1, APRT, STARD9, PDLIM2, PCP4, BMP6, TEX12, KRT3, FRAS1, SLC6A16, TNFAIP2, DDX4, PLAAT5, TRANK1, ARHGAP6, CACYBP, GSDMC, CNGA2, TREML2, DHRS9, PPP2R1A, SIGLEC6, PRSS12, PKN1, REEP5, CHGB, PPT2, MPRIP, SETD4, MISP, DCTN2, PIEZO2, FMR1, DPYSL5, ZSCAN4, ARF3, MYBPH, ANKIB1, SLC38A5, CD40, FBXW9, CYTH2, NKD1, MATR3, MYCT1, SDR9C7, PRDX2, RETREG1, EMP2, PCGF2, MRTO4, SRSF7, TRIP13, RBMX, FLNA, CUTA, MYOZ1, NUP42, ANGPTL6, THRA, PNPLA8, CX3CL1, CDK6, APOA5, PIP4P1, VAMP7, PABPC5, PRELP, EAF1, POLB, SOAT2, APOE, CYP26A1, ARR3, ZSWIM5, DNAJA1, GABBR1, UPF3B, ZRSR2, NXPH4, RBFOX3, SLC35F1, RAP2B, HDAC11, PPM1M, MRPL48, S100A11, RNF20, MAMDC2, MPG, SP8, CYC1, UTS2R, FNDC4, GLUL, MFNG, STAC, GMDS, STXBP6, TDRP, DHX58, P4HA1, DLG5, DYNLL2, CCRL2, SLC1A3, SOCS1, MYO1F, DTX3, LRRC59, ACSM5, LSS, CCNDBP1, S100B, ATF5, CIAO2B, SCRN2, MAP3K3, CHMP4B, PPL, STK40, UBXN7, UQCC1, IL22, PTGES2, MYL6, RRAS, ACADL, CMTM3, CBLN3, SCRT1, UQCRQ, TRIM25, LYSMD3, PRPH, DAB1, EID1, HNRNPU, NNAT, CA12, SLC4A1, DRD1, ADAMTS2, GBF1, MDFI, SS18, ESS2, UCHL1, SPTA1, HNRNPA3, FAIM2, MST1, DDAH2, SRSF4, RPS2, PTCHD1, APOBEC2, FRK, PKIG, PRKAR2B, RWDD4, PLEK2, FLT4, BTBD10, IL2RG, POLE4, CHGA, CEP192, PIK3CA, REEP2, AIFM3, EMC10, RAB3B, DYTN, DLL4, NTMT1, WDR47, PDE4A, TCHHL1, TMEFF1, PCYOX1, PGRMC2, TPRG1, ABCC10, LIX1L, GBX2, GP2, EIF4G3, CNTD1, FAM219A, BPNT2, SLC27A1, RCHY1, PHKA1, KLK8, CNNM1, SUGP1, CAP2, PTPRR, PPP1R1B, CLCN5, PAK3, ARF5, ING1, RASSF1, AFF2, MYH15, CHCHD3, LPGAT1, PTGR3, CCDC107, AP1S2, TDRD5, MVB12A, ARL14, KLHDC9, MPC1L, ACAA1, HMGB3, BMP2, IL34, COL5A3, SLC6A7, IER2, RUNDC3B, SMIM20, GPSM3, ZNF740, ASS1, FAM219B, ACTB, ICAM1, TNNI3, CWH43, KDM1A, DIRAS3, GRIPAP1, PRIMPOL, ASTN2, TNS4, PRR36, CADM4, TPPP3, FOXP3, TMEM82, OPA3, HES6, FKBP1B, MAGEB4, ST6GALNAC4, DNAJA4, ERI1, TEKT2, MYL4, INHBC, KIAA1671, HGFAC, PRKX, STYX, CSRP1, IL17RB, IMPA2, NKX2-2, PDE6B, TIGIT, B4GALT4, CLEC4G, NOS1AP, CHD4, CAVIN1, RDH10, EIF1, PPEF1, DMAP1, RELB, SF3B5, ZDHHC2, ARRDC5, SHISA8, GDAP1L1, PLEKHA4, SF3B2, PHF20, HTATSF1, AK1, CCNC, SPIN1, RHOJ, INKA2, TMEM151A, CCDC170, ENO1, RNASEK, TXLNG, MEI4, PAX3, RANBP9, PRM1, CPNE7, CDC25B, ZIM2, NOC2L, CORIN, RESP18, LIN7A, OR2J3, CAMK1G, LIPE, STK26, MFSD2A, SYCP3, HDGFL2, PSMA3, THOC6, HNRNPD, PRR15, KCNK6, IGF2BP2, IFNAR2, GRHPR, MAN1A1, CDC42BPB, KRTCAP2, ZNF503, UVSSA, RTN2, TPPP, HAS3, NECTIN1, THEM4, EFNB1, KLK7, NRCAM, KCTD17, BGN, SPTSSA, SAP30L, IL18, TMPRSS4, KRTAP10-2, DECR2, SNCAIP, DDX1, COX4I1, RHOG, LOXL1, CHMP2A, ACTC1, EEF1G, MFAP2, SMOX, PGA5, TLR7, TMEM239, NPR1, SPX, GALT, GOLGA2, GID4, U2AF2, SALL1, KLHL6, ITM2C, MAGOHB, CAMKV, LRRC38, RAB36, MEOX2, KCNC3, RABEP2, TLE5, MYOD1, DNAJA2, RASD2, SHISAL2A, HSPBP1, PEAR1, CHD5, PIKFYVE, POU2F2, RPN2, GYG1, ADAM7, MYO15B, AK4, GAPDH, PRX, CCNB1IP1, ARHGAP9, SCG3, UBE2M, THADA, CYLC1, MUC5B, NTRK1, CD5, COX6B2, IMP4, BST1, NXT2, ACTR1B, GPR160, GLRX3, NXF3, SLC9A6, SDR16C5, SNF8, ACP7, CELF4, CCDC9, LIPI, ARL4C, NTMT2, POLR1D, FOXA3, SERPINH1, PFN2, SEMA4A, SYT5, RENBP, THBS4, RPL30, TM6SF2, NDRG2, SLC12A2, SNRPD2

Column: Data_Sheet_3.XLSX-darkturquoise-Unnamed_0
Caption: check the blastocyst-type-specific co-expression networks (modules) and summarized in Figure S5 and Supplementary File **3**  Click here for additional data file
Genes (338): MRPS14, FER1L5, GID8, OC90, OR10J1, BEND4, GSTT4, MAP3K11, SCRN1, DDX54, CTDSP2, SWSAP1, VDR, TIGD5, CD151, IQSEC1, LECT2, POLR2L, ZNHIT3, SLC5A10, GAST, OST4, C1QTNF4, LSM7, RPS6KL1, PANX2, CCDC13, MBOAT1, GPR37, ISY1, HAGH, RHOBTB1, PNPO, ADPRH, AP2S1, TMEM80, CNTNAP3, LRRC45, OXNAD1, TMX2, LGR5, PON2, CIB3, F2, WIPI2, PDGFC, SUPT3H, ADAM8, CNGA1, SYNDIG1, SMARCD3, MRPL58, EHD4, RPL27, PACS2, ACVR2A, TRPC6, IQCF5, SUB1, SSTR2, DXO, RHEBL1, TXNL4A, TCL1A, DBNL, H3C4, ELAPOR2, EIF2AK1, RXRB, NUBP2, TBC1D22A, RNF144A, GPD1, ABLIM3, FETUB, APMAP, RHBDL3, TSHR, MYO7B, NINJ1, KCTD14, FANCF, GALNT16, GNG11, DMAC2L, LRRC36, RAD51AP1, PP2D1, B4GALT3, SLC25A23, MRPL18, DVL1, CCDC182, TMEM200C, RAB15, ORAI3, C1S, TXNDC12, CPXM2, TREX2, RHOT2, BPIFC, ISOC1, CDCA3, ALKBH2, ENTREP1, TSNAXIP1, WDR5, UQCR10, SLC25A29, PIDD1, LVRN, ZNF304, RARB, SLCO1C1, TRMT9B, TMEM231, PRR12, KLHL42, EEFSEC, DHRS12, TRNAU1AP, OPN1SW, SYCE1, BCS1L, C8G, DLD, TMEM147, TMEM234, ADAMTSL4, CCHCR1, NQO2, CACNG7, PRDM7, AP3S1, SFRP1, ADSL, MTG2, SRPK2, SLC4A2, FADD, GAL, HPCAL4, HVCN1, MASP1, FIZ1, NHP2, GRM5, SCN2B, RHOV, SDHAF2, JAG2, SAMD14, SLC12A6, SWI5, LAMB3, TANGO2, CSKMT, CMC4, TMUB1, NMB, LY6G6F, RNF157, OR5M10, KIAA1549, SLC25A10, BSND, MRPL21, PDE9A, GLT8D1, CHRM5, RDH5, NUP54, TMEM86B, FOXI1, CCL27, ATAD3A, TBC1D24, FAM107B, MB21D2, SP5, TMEM41A, RHBDD3, UBTD1, MATN3, LRRC34, C2CD4B, COG4, CBX3, FAM20C, ABHD14A, SEMA4C, RPS3, MYO1G, ITGBL1, RAB5C, SLC25A20, CCDC167, UCN, NSA2, SUSD5, NDUFS8, SLC26A8, SIM2, ARHGEF16, SIL1, LRWD1, ESPN, H2AX, PSAT1, FAM234A, CD200R1L, CCDC181, ARHGEF9, VEGFB, CYB561D2, LRRC15, TMOD4, RAN, PLA2G4D, DPH1, HORMAD2, KLHL26, PRR22, OR2V1, MYO18B, DNPH1, GTF2F2, TRIM66, LTA, RAD9B, RPS27, RNF114, OPLAH, SOSTDC1, MAPK15, PNLDC1, TRPM8, CUEDC1, KCNJ12, ACBD7, SLC39A4, APC2, IBSP, ESRRA, MZT2B, ITPR2, DMBX1, ZC3H15, STK16, MBOAT4, ABO, ITGA2B, NCKIPSD, RPL37, BCAR1, ST6GALNAC2, RER1, XYLT2, HOXD10, RPL35A, IKZF1, IFRD2, HPDL, TSNAX, KCNA3, SLPI, ARHGAP25, PSMB9, CBX8, BPHL, CRHBP, TLL2, RTN4RL2, FBXO15, RNF149, RANBP3, RASL10B, MRPS22, NTNG1, EXOSC4, TYMS, PPHLN1, NELL2, FBXL8, KLHL3, KCNRG, BRK1, BRAT1, EYA4, MYBPC1, ZCWPW2, XIRP2, OXLD1, EBPL, ITGB1BP1, ZBTB45, PCOLCE, FANCE, ACSF3, IMP3, DPH7, PRDM6, ZHX2, TSGA13, CCDC28B, CNOT6L, SCARA3, SSC4D, PAH, GNRH1, TAF10, CCL1, MMP13, TENT4A, WASHC3, CLUL1, ZSWIM1, MYO15A, CPT1B, TAF12, SOX18, CDH20, ZNF674, FRZB, PELP1, TMEM255B, PHF14, MIEF2, COASY, EIF6, DYNLT5, HSD17B1, VANGL1, CD93, PPAN, OSR2, TMEM53

Column: Data_Sheet_3.XLSX-grey-Unnamed_0
Caption: check the blastocyst-type-specific co-expression networks (modules) and summarized in Figure S5 and Supplementary File **3**  Click here for additional data file
Genes (201): UBE2H, SUCO, NUDT5, IPO8, TNFRSF11A, SMN2, PNPLA3, TBC1D5, ACAP1, MBP, NFXL1, MOB3B, LRRK1, DNAAF5, IL2RB, KLHL30, ARHGAP35, ZNF79, DRAM2, IFT46, ARMCX5, ZFP36L1, MTERF3, DHX57, UBALD1, BRCA1, ANLN, MDH1, CENPO, ARL5B, CYB5R3, YKT6, ARSL, TAF1, SMC1A, ZNF358, NKTR, GET4, TXN2, MSL3, KRT6C, ALAD, RBM25, GAB1, DCLRE1B, LIN37, RAET1G, DDR1, AP2A1, SCAMP5, GALC, DNAJC4, FASLG, PPP1R15A, E2F8, CLOCK, ITPK1, EPPIN, OSGIN2, USP11, ALDH5A1, RAB2A, PIH1D1, KBTBD13, P2RX4, DCBLD1, CASP3, UBE2G2, NUDT4, COX8A, SCARB2, S100A12, STRIP2, CKAP5, HMGCS1, CCN4, FGF9, CENPC, CSNK1G3, GATA3, ECH1, MS4A14, RAPGEF2, MPZL1, UBL3, SNIP1, SERPINB10, LDOC1, EML2, MAP3K10, SAMM50, SMAD7, HIVEP1, NT5C3B, ASB8, FBXO6, KRCC1, PGC, GPR26, THOP1, TRIM27, SERPINE2, ZC3H4, TMCC3, SMG9, PGM1, TFF2, GRHL3, AMMECR1, ARHGEF4, AIFM2, CTSC, RTF2, RIPK2, FLRT3, TCF3, CLINT1, OCLN, CNEP1R1, WNK2, IL10RB, OAZ1, RPL21, BCORL1, NSMF, FAM3C, RNF167, MGRN1, OR4K17, ANGPT2, CAND1, KIF5C, ZNF143, CRIP1, ADIPOR1, TMPRSS3, E2F5, TNS3, PARVA, ZNF592, ZRANB2, PCP2, OSBPL1A, CMPK2, MED13, OTUD4, EEIG1, ARL6IP1, ACSL6, AVIL, KANSL3, CNTN2, FBXO21, SLC34A2, TTYH2, ACTG1, SPART, TUBB4B, TPT1, KIT, ATXN7L3, ITGA3, SPC24, TP53, FSIP2, NICN1, CRELD2, ARPC1B, GNE, ECM1, DCTN5, NAALAD2, CC2D1A, AK6, ZDHHC9, ZNHIT1, PACSIN3, CBR4, SYNJ2, EXOC4, DNTT, CEP89, UBL5, MUL1, PKP4, HIBCH, RETREG3, RAC1, PDK1, LRBA, GTPBP4, MCUR1, MYO1C, HIVEP2, PTTG1IP, ABHD12, ZNF599, CTNNB1, ATPAF1, MAD2L2, KIRREL1

Column: Data_Sheet_3.XLSX-midnightblue-Unnamed_0
Caption: check the blastocyst-type-specific co-expression networks (modules) and summarized in Figure S5 and Supplementary File **3**  Click here for additional data file
Genes (475): CEACAM20, ABCG5, ME1, INSIG1, EGLN3, GBGT1, PRKCB, RPS6KC1, UBE2F, COL4A4, MIMS2, IFI30, SETD7, GMNC, UBTD2, PDE4D, PROKR1, AUP1, COL26A1, SSBP4, ETS2, NETO1, IRX5, PPP1R27, BTBD19, FKBP7, HMCES, CREB5, ANXA2, NMUR2, AP3B1, SCLT1, LRRC8C, CASK, THBS1, NSMAF, ADAM9, ERBB3, UNKL, ALKBH4, INSM2, TIPARP, CORO1A, TMEM179, CLIC3, UPP2, RAB11FIP5, PLAGL1, CCDC39, SLC17A7, TBXA2R, GLIPR1, FSTL1, C3AR1, SIPA1, PPP2R5C, TCEANC, CEACAM21, PIP4K2A, MAL2, NRK, PTPRO, CLDN7, RNF166, RASSF5, ABCC1, NGFR, SLC13A2, ISL1, ZC3H8, CFAP36, SULT1E1, MEST, NFIB, MTHFD2, JUN, AGTPBP1, S100A2, SLC7A10, KCNA10, GGCT, CCL28, PIRT, HMOX2, YBX3, CLIC4, WSB2, ERBB4, CRCT1, NDNF, PRR14L, VSTM1, MOB4, BRMS1L, LRRC8B, TRABD2B, TMEM120B, MAP3K13, JADE3, EHF, TCF4, GULP1, UNC13B, BMP10, ROPN1L, VPS41, NUCB2, RNF182, ADCY4, TULP3, FBXL15, PMP22, SGCD, GRM6, LOXL2, PRKAA2, NOL9, TMEM217, PLA2G4A, TAGLN3, NUAK2, QSOX1, LMO3, TGFB1I1, TNFAIP3, SYN2, LEF1, CACNB1, GPA33, UCP1, PDE1B, GSK3B, BIN2, ITPR3, ADGRG7, MAPRE3, PAM, GPX7, SSH2, ARHGEF6, PKP1, TRPM4, ANKH, SACK1B, FABP5, ARSB, TRIM58, TRAT1, PEA15, VAPA, MYC, PLXDC2, HERC6, TES, CYB5A, ENPP3, TRAM1, EOGT, DNAJC22, CCDC160, CDH22, SMARCA1, GCH1, SYTL5, AP4B1, RNF217, PRSS23, PDC, PAX2, TP53INP2, ZNF544, SPINK5, HRG, PARD6B, ARMCX1, RRP15, ZC3HAV1, ADRA2B, TNFRSF9, LCP1, GFPT1, THEMIS2, TPD52L1, ANKMY2, GRAP2, ONECUT2, SHTN1, NFKB1, TAF7L, IFNGR2, RNF146, CCDC62, EBF4, KCNJ15, DUSP29, PARD3B, BCL10, EIF2AK2, LNX1, GYS1, VPS36, PRSS38, TLR8, PAX5, TSC22D3, HOMER3, ISX, ST14, CD9, TMBIM6, GNAI3, CLSTN2, SLC25A21, GPR83, MPP7, BRINP3, FANCG, BHLHE41, RBFOX1, ALG8, PENK, TAFA2, PAX6, FADS1, TPI1, ELOVL6, TMEM171, CCN2, LRRC46, ZNF543, XIRP1, CTH, RFNG, DNAH3, CD63, RYK, PLP2, BRSK2, PRLR, NR2C2AP, FAH, GDF3, OCRL, ACTA2, SPINK2, EPAS1, LPAR5, SCUBE2, SWAP70, PHKA2, EPGN, LGI2, LIPH, SLC13A4, S1PR2, KRT27, SLC10A6, WWC3, SLC25A14, CFB, SKAP2, TMEM178B, MIOX, ETV5, WDR4, CXCL2, FHL2, RNF2, COX7A2L, ACADVL, LRRC28, SMYD2, LIMK2, TOB1, ZNF385C, HAUS4, LEPROT, VPS13D, NR6A1, ALKBH1, JOSD1, DTNA, ENTPD7, RAI14, SGMS2, SLC27A2, MYO5B, AQP1, SRPX, AMPD2, SLC10A1, GUCA1B, TRMT10C, RBP3, CYP11A1, GPD2, DGKH, SLC16A2, FHOD3, MX1, CFAP263, NGEF, MRPS34, PDE6G, DSP, CYP2J2, USP18, THSD7B, DYNC1I1, ZNF184, CD19, TMPRSS13, CCDC149, MYZAP, PAQR7, RAB3A, IL7, DBNDD1, FXYD4, PLCXD2, LAMTOR5, CAMKK2, PRR16, CACNA1A, FRY, PRSS54, COX7B2, AHNAK2, MAFF, JPH1, CFI, TTPAL, IL15RA, CDH8, MYH6, ANKRD9, PPARA, DSE, SLC16A13, GPR20, PLSCR1, VGLL1, WFDC2, ABTB2, C1QA, MUC1, TRIM40, GNB4, PTGS2, KRT19, IL33, SH2D4A, ISOC2, MID2, AKTIP, KCNE5, FOXRED2, PLS1, REEP3, AASS, SLC39A2, PCDHGA1, DCLK1, DOK6, FAT3, SERPINB5, TNFSF10, LMO7, ZFP36, PRKG1, KIAA0040, OR7G2, SLC35F6, MBNL1, PTPRK, USP25, PLOD1, KIR3DL2, LHX8, MCU, GALNT17, EREG, CLDN3, MID1, EDA2R, ADCYAP1R1, TBC1D1, IL1RAPL1, MIER2, CDK1, SPTLC1, MRC1, PRKCH, TAT, PWP1, TMEM38A, STPG1, TDRD7, SACK1D, MYO16, CXCL16, SUN2, KLHL5, NCK2, PGRMC1, TXK, CNN3, RHPN1, KIAA1614, NSG2, MSRA, ATP7A, GBE1, CMBL, BSPRY, HAO2, HKDC1, SEC14L4, TSPAN7, ZDHHC16, FAM151B, RAP1GAP, IL21, GUCY1A1, PURG, KDSR, GATA2, IRX6, F2RL1, AGPAT1, TRIM38, CFAP74, SELENOM, SH3GL2, DPP4, SHISA2, SCFD1, PDLIM5, GCGR, P2RY2, ADAM19, CD300A, DEGS1, ANO2, POU3F2, IL1R2, PHLDB2, EIF1AX, GYG2, WDR17, PIK3C2A, CEACAM1, ABHD2, EDAR, MTMR12, PARP4, NLRP8, PLA2G7, NPTXR, GSDME, MAMDC4, STX11, RANGRF, FGG, UBLCP1, SERPINI1, FILIP1L, RSL24D1, DMRTA2, STX18, RNF150, SRPX2, STMN3, PITPNC1, ANXA1

Column: Data_Sheet_3.XLSX-sienna3-Unnamed_0
Caption: check the blastocyst-type-specific co-expression networks (modules) and summarized in Figure S5 and Supplementary File **3**  Click here for additional data file
Genes (297): CHCHD7, SOCS4, RPS5, HSP90AB1, ROGDI, RPS13, NDUFB4, BCAT1, PRPSAP1, AAAS, GOLPH3, ZNF8, USP5, EIF2B4, MRPL10, AEBP2, PBDC1, PRPF3, ANGEL2, RPL34, PAPOLG, BBS7, CDC123, ZNF350, CDCA5, CPSF6, H2AZ1, MGAT4C, MAU2, SRSF3, MALT1, COX5A, UTP4, CFAP126, MDM4, CHP1, MRPS10, MAN2A2, NMNAT1, UBE2Q1, DPY30, PHB1, USP24, NTAQ1, TAF7, ZBTB35, COXFA4, NDUFB1, TMEM87A, RUFY2, TRAPPC10, WDR62, GTPBP2, SSR1, SNX3, WDR13, ARPC5, ANKRD11, TRIM6, BMP2K, CACNB3, SF3A2, TAF4, FRS2, OGFOD1, HTRA2, RAD51, SHC1, ZBTB49, MRPL15, UBIAD1, BAP1, ALAS1, PRNP, NDC80, NUP50, TMEM256, ULBP3, MCM5, RPL32, SMDT1, MTFR1, NMT1, SKA3, MLEC, SIDT2, MIEN1, STX7, MRTFB, ARL14EP, DHX38, CDCA2, POLA2, PFDN6, PRMT1, PLIN3, CMTM4, QTRT2, MKS1, SECISBP2, RPS29, NAPB, IRF6, ATP1A1, B3GNT9, ZNF473, OSMR, VIRMA, PMM2, REXO4, PDRG1, CIB1, RAB5B, SRP19, POLR2E, TGFBRAP1, BRD4, NT5C2, MCM10, HYPK, PHGDH, NATD1, EEF1A1, GNB2, SEC13, CAD, RIPOR1, H2AZ2, CSE1L, WBP4, BLCAP, SLC16A1, GMPPA, TCOF1, ZNF589, PKM, FKBP8, MCAT, ZNF679, TBP, RPL10, ATP2A3, CPSF4, SNRPG, DPP8, CTNNBL1, TMA16, RAD1, TICRR, PEBP1, ARHGAP10, MPC2, ING4, MFN2, MAPK4, TCF19, GPATCH1, DSTN, STX16, USP4, IL4I1, SAR1A, ARL5A, DDX6, WARS2, UBAC1, ARHGAP11A, ORMDL2, NIPA2, ATP6V1E1, ADGRL1, AP5S1, CENPP, PDHA1, DBF4B, DCTN6, DDIT3, FHIP1B, HCCS, AFTPH, MKNK1, RPL10A, HNRNPM, ELMOD3, BIN3, SLC25A46, AGL, TLR2, FDFT1, CLIC1, CPNE3, CUL3, ACAD8, RNF121, ETFB, BDH2, CCNB1, MBTD1, ZPR1, GUCD1, FLAD1, BASP1, ARPP19, SLC1A1, TXLNA, TMEM14C, GGNBP2, TPM1, ELMO2, SEC22B, LENG1, MC2R, MRPL39, CAMSAP3, WDR43, GET1, HAUS7, TASOR, FBXW12, ERGIC2, MCL1, ARIH1, HNRNPDL, KLHDC10, FAM149A, ZSCAN16, LMLN, SLC30A7, SLC1A5, MED21, BTG1, GCSH, ATG9B, BLOC1S5, GNAS, IGSF9, WWP2, ITFG2, LGALS7, EIF5A, ERCC8, RAB11B, SRP14, CHM, SCP2, MPC1, RBBP4, YTHDF2, RAB14, CNOT3, TRAF6, PUM2, ARCN1, DUSP11, FBL, GATC, SND1, PPIB, NDUFA7, PDPR, IRF9, RFXAP, COL5A2, RPL3, BAIAP2, LANCL2, MTMR1, SPAG9, RBM3, APIP, PNKP, ELP5, RNF25, CEP41, ENTPD6, TMEM128, USE1, DENR, KANSL1, RPS6, PLPP2, HNRNPL, PABPN1, CDKN2A, MAX, FKRP, RTN4IP1, DHX8, BRD2, ZRANB1, UGDH, CALCOCO1, PIGC, FBXL6, COPS8, ESRRB, EIF3B
